Paper: PMC9678742 (part 1 of 2)
Source: Rummagene, which extracts columns of genes from supplementary tables. Genes are given as human symbols even where the study used another organism, and not in the table's order.

Column: mmc2.xlsx-Mo_cells_Differ_Markers-GeneID
Caption: Table S2. Differential genes in pSS group vs HC group, related to Figures 2, 4, 5, and 6
Genes (1144): CCND3 FGFR1OP2 CEBPA PELI1 IFI44 GCH1 FPR1 SIRPB1 XRN1 TOP2B SRSF6 NDFIP1 PIP4P2 AHCYL1 CTSZ PHTF2 CDC73 MT2A RAC1 TMEM165 H1-3 DNAJB12 EIF2AK2 DDT TPMT GSK3B IRF7 ATP5F1E KAT8 HNRNPL GNA13 FAM111A CTSH SERPINB9 CMPK1 CTSA ARMC10 MDM4 KLHL24 SELENOT USF1 BIRC2 MACROH2A1 GPX1 ZNF580 CCDC69 CAMK1 MEFV EIF3L DAPK1 TCIRG1 PGRMC1 PCBP2 RAB6A PPP3CA FYN OGA ARF3 CARD19 PDCD5 CDC42 SLC71A2 GPBP1 DRAP1 WTAP RHOB TMEM170B TBPL1 NFAM1 CREBBP WIPI2 RACK1 GNPTAB STK4 ACTN1 GTF2H5 ZDHHC1 CEP170 ATP2B1 PDP1 SULT1A1 CISD2 IKBIP OGT CXCR4 RAP1A KLF2 TASOR PPDPF RNF13 ACER3 CIITA STARD3NL LGALS2 ARF6 GIMAP1 LPIN2 UTRN OSBPL8 KRAS CYCS IL13RA1 S100A12 SH3TC1 IVNS1ABP HNRNPA0 FBXO11 METTL22 GLUD1 CDV3 KLF6 LILRA5 NACA VCL USP7 SPAG9 TM2D1 HLA-DRB5 ARF4 MARCHF7 SNX27 LILRB4 ITPRIP CASP4 ATP1A1 RGS14 OTULINL SNAP23 RAB1A CLU SAT1 SRSF4 PDCD4 CPNE8 FOLR3 HIGD1A HRH2 ANKRD17 RNF11 SPI1 MZT2B LILRA2 SH3BGRL3 MTARC1 RPS4Y1 CALM2 SPARC CCM2 EPS15 PPP2R5C MAP2K1 NOTCH2NLB ITCH RNASET2 YBX3 MAN1B1 DMXL2 HLA-B SP1 BIRC6 SETD2 TMEM160 JUND CLTB GNG11 HAGH PPP1CC RCBTB2 UBE3A CD47 VPS35 CCDC85B UBE2N DOCK5 ALDH16A1 CPD DPYSL2 SNRK IPO7 C6orf62 TMEM256 IFIT3 MLEC CAPNS1 MOB4 GBP1 TFEC RALB MEF2C SH2B3 HSPH1 CAMTA1 TXNIP RNF213 SSH2 PIAS1 ICAM2 PDCD10 NQO2 MBNL2 CDK5RAP3 KIF2A HLA-DQA2 STARD7 SLC39A4 BTG1 ABI1 DUSP1 FAM50A UGP2 ADAR MED30 ATG5 RPL35A ARL14EP CASP8 DIAPH2 TRIM14 USP9X LCOR CTBP1 ERP29 IER3 RUFY1 ADISSP ME2 CPVL TAX1BP3 LILRA6 TPP1 MAN2A1 LRP10 PARP9 MCL1 UBE2G1 HNRNPAB FNTA SLFN5 ACTR10 IGSF6 CDKN1B C19orf38 SUB1 TIMM10 IER2 PTPN12 COPG1 SLC16A3 PICALM KCTD12 PCBP1 C2CD5 SOX4 TPM1 MS4A7 EHBP1L1 XPNPEP1 EIF4E TRA2B FADS1 PHKB BCL10 UQCC5 SLC40A1 PPP1CB LYL1 GPAT3 TSEN34 PF4V1 RPS27 APPL1 SCAMP2 PDXK LARS1 GBP5 TAOK1 TNFSF13 TPGS1 GADD45GIP1 MAP3K11 TMED2 RAB31 RPS10 RALY FAM91A1 LSM14A ARID1B SFT2D2 LYZ RYBP PHF20L1 STING1 GIMAP6 MAP3K20 ARL8B HACD4 UBN1 EDEM3 NOB1 TMT1A PNPLA6 THEMIS2 TES BIN1 CCNY IBTK AFTPH UBA2 SIDT2 GPBP1L1 ANXA4 PUM1 CLIC1 HEBP1 DNPEP PRKCB PPP1R21 HBP1 API5 KYNU ATP6V1B2 SEPHS2 RAB10 CFP IRS2 MARCHF1 SPG21 NDRG1 CDA SERPINA1 CD86 GRK6 DENND5A LRRK2 PSIP1 IFIT2 SERINC1 SNRNP70 SOD1 PCBD1 FDX1 OXA1L ELAVL1 TIMP1 ORAI2 GK MAX MCRIP2 VPS26B TMA7 ATM MAP7D1 CDKN2D MX2 RNPEP QPCT CREBRF FXYD5 PIP4K2A FAAP20 CXCL16 CREG1 CALHM6 TNKS2 RSRP1 PSMD8 IRAG2 MTHFS BRWD1 TACC1 AGPAT3 SP110 TAF7 UBC IFI16 KMO SRPRA ATP5F1A CHCHD10 CGGBP1 YBEY ABHD3 XBP1 CD68 VDAC3 EIF4EBP2 ATP13A1 ID2 CTNNB1 CORO1C ERGIC1 HERC5 ITGB1 TSPAN14 CTDNEP1 TLN1 NBPF26 RSU1 TOR1AIP1 RDH11 PPIB FOXP1 RAD23B NOP53 FCGR1A FGD2 COQ2 LSM6 PPM1A RRAS IL6ST MAP3K8 VCPIP1 ABHD5 GRINA RTF1 HVCN1 MTHFD2 DICER1 RASSF5 GRSF1 MKRN1 CELF2 KAT6A ARHGAP27 NIBAN1 G3BP1 DHRS7 ZNF451 SAMHD1 NUP50 VAMP5 MAFB WIPF1 MFSD1 BAG5 NDUFAF8 CEPT1 DCK TMEM205 GNAS HSH2D RIF1 SMARCC1 ARHGAP4 TP53I11 PRELID1 HERC1 LEPROT ZNG1A ZFP36L1 GSPT1 C1GALT1 RHOC MTCH1 IRF2BP2 PKN1 TTC3 RAB11A PLSCR1 CD300A GNB1 SIRAL2 TGFBR2 CD36 SMCHD1 PLAUR SNF8 LGALS1 DHPS FAM110A TAB2 TXNL4A NFATC2IP TPST2 BEST1 MCUR1 ZFP36L2 ITGB7 UBQLN2 STEAP4 GM2A IFITM3 INSIG1 MARCKSL1 RNF141 MCMBP STX11 PLP2 PARP12 MRPS7 TRIM56 H2BC12 RASA4 RPS4X YY1 PLA2G7 BICD2 SSU72 ZRSR2 CHMP5 RAB4A RAP2B SRSF9 DUSP6 NDUFC2-KCTD14 COMMD6 RPL12 AMD1 NR3C1 CEBPB MCTP1 PIK3CG TMEM71 RANBP1 WBP2 PID1 GNAI2 RNF145 CCDC50 SMARCA2 EPC1 RPS26 FOS CCNI CD151 TTC7A SGK3 TAGAP PAPSS2 SRSF1 DSTN CTSL IGF2R NSF SRGAP2 RPS29 HNRNPH2 MCUB RAB5A MED13 RASSF3 ARHGAP45 ATP6V1A SLA TSC22D3 PTRH2 PLEKHO1 MTSS1 RPL19 CIMAP1B H2AC6 CHD9 RPS3 CLEC7A SETX PPP3R1 OAS3 S100A9 CD164 BIN2 TPM4 HMGN1 UBE2B OGFR F13A1 ITGAL BAZ1B ZMAT2 SH3BP5 ZNF428 PCNX4 MPP1 ARL5A FAM177A1 DHX36 SMIM19 IFIH1 LMBRD1 ASH1L CHMP4B OAS2 PLEKHF2 EPB41L3 LAIR1 LITAF ANKRD10 RABGAP1L RHEB VMO1 FDPS WAPL TNFSF13B KHDRBS1 TLR2 AGA GOLPH3 CX3CR1 RNMT MOB1A PIK3R1 MS4A4A PARP14 VASP TRIM69 IDH1 GNAQ DIAPH1 ALAS1 HNRNPU IFI44L MYDGF WARS1 ITFG1 TMEM183A MAT2A CREB1 GBP4 PUM2 CST3 TRIM58 STOM SNX18 MARCO CLCN3 PPBP FKBP8 TMEM176B WDR26 SNX29 PABPN1 RPS21 GNB4 WDR33 CCNH ANTKMT PRPF38B CLDND1 CEBPD RAB3D STK17B MXD3 FAM120A LPGAT1 PAPOLA WASHC4 CD300E IRAK4 NKTR PANK2 SARAF FRYL UBE2W YWHAZ HES4 PCGF5 TRIR RSRC1 TIA1 MS4A6A NCOA3 RPS2 CALM3 RAP1B MAP3K3 RNF149 CYSLTR1 MEGF9 APEX1 NUTF2 SLC25A1 GNB2 TIMP2 PEX39 ZNF652 PDCD2 CHD2 YBX1 PRPF38A EEF1G ADA2 SHTN1 IFNGR1 CD14 CAPZA2 GSTM1 PPIF JKAMP STX7 UBE2Z SURF1 PIK3AP1 TAF10 PRR5 FLI1 MORC3 RGS19 LIPN PNRC1 RHBDF2 ELF1 RIC1 RHOF STAT1 ALKBH5 IST1 UBR2 CNST LUC7L3 MT1X RETN CITED2 CHORDC1 CAB39 RBM39 SDCBP BRD3 H4C3 TMSB4X CD99 CYBA CYRIA PPP4R2 TYMP RASGRP2 PRDX1 GOLGB1 LYPD2 NCOA4 MAP3K7CL KRT10 ARID1A KCNK6 STT3B LY6E ANKRD13A BRI3 MAP3K2 LAMP2 THUMPD1 BAG1 RBBP6 NXF3 SBNO1 HSP90AB1 SNX3 HLA-DRB1 BCL2A1 IL10RA NACC2 RAB5IF RASA4B DDX3X SPNS1 S100A8 PNP PLAAT3 CMTM3 CDIPT PAG1 IFITM1 PPP6C NT5C3A ZCCHC17 BAX DNAJC4 PPP1R15A TLE5 SLC24A4 UNC93B1 CACYBP ECH1 EIF2AK1 KIDINS220 SIRT7 FAM13B ZNF292 R3HDM4 IRF8 RPL6 HPCAL1 LPP MAPRE2 HIPK2 ISG20 COP1 CACNA2D4 NRM CELF1 RNF166 PLBD1 LRPAP1 PNPLA2 MTPN GIMAP4 RNF144B CCR1 SYNCRIP USP15 RARA MKNK2 UFM1 ZNG1B AP3S1 BCKDHA STAT2 ALDH2 NET1 ICAM3 N4BP2L2 ARHGAP26 NCF1 ZNF207 MLKL WSB1 ARHGAP18 KLF3 GAPDH RIGI TKT RPL36A LAMP1 PPP4C STX16 EFHD2 SLC7A7 HCK VNN2 CYB561A3 IKZF1 SOAT1 NHERF1 BAIAP2 YWHAH H2AZ2 SAR1B UBE2J1 NOTCH2 CAPN1 CDH23 DOCK11 TNNT1 RRP7A TENT2 ARAP2 ZC3HAV1 FNBP1 SPTSSA PDK4 ZDHHC20 CAMK1D RHOT1 DDX50 SEMA4D EIF4A2 MPEG1 ORMDL1 DGKD RP2 NDUFS6 AKIRIN2 ATP1B3 TRIM22 PPP6R3 SFPQ ETV6 RAB32 GAPT CDC42EP3 LTA4H MKLN1 TMEM248 RGS10 RNF138 ATP6V1C1 GPN3 PTBP1 NIPBL C9orf72 CMTM6 HNRNPD IER5 XAF1 NGDN TBC1D1 ACTR2 S100A4 RPS3A KDM1B UBE2E1 ITM2B ISG15 JUNB NDUFA5 DNAJC13 LIMS1 IFITM2 CCR2 SELL TTC14 SNX2 STK24 TGFB1 SAMD9 CDS2 EXOSC5 TRA2A MORF4L2 HLA-DQB1 EMILIN2 WNK1 HLA-E SAMD9L SRSF2 SRGN UBE2D1 HSP90AA1 LENG8 CNIH1 ASCL2 TSPYL1 SUCLG2 ZEB2 ARPP19 AHR IFIT1 RAB11B EPSTI1 COTL1 TFEB PBRM1 LYN RPS7 CREB5 STX12 MICU1 NRGN GNPDA1 FCGR3A CBX1 MRPL23 EIF3E DEDD MAPK1 ALDOA RABGGTB SEC14L1 CDKN1A TYW3 ZFAND6 CD52 KIAA0232 QKI SLC38A2 FPR3 TRPS1 IFI6 CAVIN2 TAGLN2 VAPA SNX6 FKBP5 ZDHHC7 FAR1 TNNI2 VHL TFG MAPKAPK2 TLR1 PHF11 MYH9 PABPC4 POLR2E MAPK14 PF4 DHRS9 MX1 LPCAT1 UHMK1 SPOP EPN1 PIGX SNCA CMTM7 PAK1 CYP1B1 JAM3 UBE2G2 DEGS1 CD74 NAMPT CCAR1 PTP4A2 CSTA SNX10 PPP2R5E S100A6 CHMP1B VIM RBM26 ISCA1 SYMPK RNF10 MRFAP1L1 CRBN RPL5 BLTP3B ANKHD1 BID APP ERAP2 FCGR2A SEC22B HIPK1 IRAK3 FBP1 MTDH GPR137B TMEM69 ADRB2 TMED9 P2RY13 TUBB1 TK2 CISD3 GPI CDC42SE2 ASPSCR1 POLE4 DR1 BATF3 NRG1 PSME3 AHCY RTN4 TNFRSF1B B4GALT1 CNN2 TRIM44 H1-10 CEP20 ANKRD44 CCPG1 RPL37 PSMA4 SLC1A5 C1orf35 ZFAND5 RPL31 CMIP PNISR HHEX SCO2 APOL6 SMAD2 L1TD1 ADGRE5 HDAC9 BAZ1A CLEC4F TNFAIP3 VMP1 MRPL47 TMEM123 SYNGR2 MARCKS SUMO1 MMP24OS PPP4R3B YWHAQ HCAR3 OGFRL1 IQGAP2 RPL11 PPP4R3A DNAJB6 PPM1F LMAN1 TMUB1 CCNG1 CTBP2 TERF2IP H1-0 CDK11A TMEM33 PLEKHA2 RIN3 LDHB CHD1 MYG1 CAPZA1 TMC6 FKBP1A RNPC3 FGD4 SECTM1 NUCB1 RGS18 LPAR6 MSR1 ARPC3 KLF4 CUL1 EMC10 RNASE6 TMEM35B PTGS1 LTB LAGE3 SLC6A6 SCARB2 CD300H SPEN NHLRC3 PPT1 FNDC3B UTP3 ARMCX3 PTPN18 LGALS3 RHOQ DSE STYXL1 AKIRIN1 ABI3 PLIN3 USP33 FEZ2 TSR2 DAPP1 YPEL3 PNKP DDOST PNPLA8 PPP2CA ODC1 TMED3 TBC1D8 RRP12 CCL5 RPL7A NAP1L1 MAP3K1 STUB1

Column: mmc2.xlsx-Mo_cells_Differ_Markers-GeneName
Caption: Table S2. Differential genes in pSS group vs HC group, related to Figures 2, 4, 5, and 6
Genes (1158): PPIF UTP3 ARMC10 GNPTAB IFI16 EIF4EBP2 JAM3 ATP5F1A IPO7 FNBP1 HSP90AB1 SPNS1 VAMP5 TMEM205 MT2A MOB4 SLC6A6 MTHFD2 EHBP1L1 EIF4E IFIT2 SPG21 CALHM6 ARL8B MS4A4A TIMP1 PPP3R1 STX7 TRIM22 USF1 NOP53 PRDX1 HCAR3 ZNG1B CEBPD TRIM56 LYN UBE2Z SOD1 CDKN1A LITAF KMO PTPN12 TNFAIP3 PLEKHO1 ORMDL1 STARD3NL NACC2 MRPL47 RSRC1 HPCAL1 GRSF1 FLI1 DMXL2 CFP CEBPB YBX1 PBRM1 FRYL TPM4 LAIR1 TMEM176B MTPN SECTM1 ZDHHC20 MPP1 PLEKHA2 MFSD1 NR3C1 MSR1 MT-ND6 MT-ND4 WIPF1 SIRPB1 SAMHD1 VPS35 TOP2B TK2 SP110 TMEM248 SLC7A7 RPL19 LTA4H B4GALT1 TSR2 TIMP2 RPS7 TACC1 S100A12 MT-ATP6 SH3TC1 CIMAP1B MX1 CD36 STAT2 UBE2W CDC73 MTHFS PTGS1 RNF141 C1GALT1 PANK2 SPTSSA FDPS TRIM44 BEST1 CAMK1D MAX LTB CCDC85B SNRNP70 HNRNPAB GRK6 PGRMC1 NQO2 ANKRD17 UQCC5 ADRB2 PEX39 FOXP1 SP1 DHPS SIRT7 ISCA1 RSU1 RPL5 RAB6A MXD3 WARS1 GIMAP4 R3HDM4 CDKN2D AHR CACNA2D4 NOB1 TAF10 FAM13B ADISSP POLE4 RABGAP1L SH3BP5 RASGRP2 ATP6V1B2 SIRAL2 RETN VAPA MTCH1 ATP1B3 BIN1 TMED9 VASP C6orf62 TLN1 NCOA3 ITCH RAB11B RHEB GOLPH3 ZNF451 CLEC7A N4BP2L2 DUSP1 STYXL1 LCOR GNB2 INSIG1 FAM110A CYSLTR1 RBM26 TMEM71 CREG1 EPC1 LIPN MZT2B NDUFAF8 TMEM33 CHD2 ITGAL KIDINS220 ZC3HAV1 PIGX ZDHHC1 FPR3 HLA-DQA2 H1-0 PPP4C SLFN5 RABGGTB PLBD1 RNF11 MAPRE2 RPS4X NT5C3A MAFB RHOT1 TMEM165 RANBP1 TNKS2 CCND3 CUL1 RSRP1 CHMP4B PABPN1 STARD7 VIM MAP3K8 ARF6 DSE PNPLA6 RALB UBC TRPS1 FGD2 LY6E ITGB1 ATP2B1 TFG PTBP1 FAM120A UBN1 ALKBH5 METTL22 LARS1 CASP4 SRSF9 BID PIK3R1 RAP1B OAS3 CREB5 RNF213 SNF8 MS4A7 EPN1 GRINA TP53I11 COP1 FKBP5 PNISR PCGF5 GNAQ MDM4 NUTF2 THUMPD1 CAVIN2 MKRN1 DDOST NSF SAR1B WIPI2 LRPAP1 VNN2 PIK3CG TMUB1 IRAK4 CEBPA FNTA STK17B RGS18 DGKD ERAP2 ANTKMT STEAP4 GPI PPP1R15A ASCL2 KIF2A NRM UGP2 CHORDC1 MT-CO1 VDAC3 UBA2 GPBP1L1 TMEM69 NOTCH2NLB ZFAND6 ANKRD13A SEC14L1 RALY SETX YWHAQ FAR1 FAAP20 TERF2IP SNX18 RTN4 MAP3K3 MARCKS CD151 P2RY13 RPL7A GNB4 RHOC RAP1A CLDND1 WSB1 HNRNPH2 LILRA5 MAP3K7CL FDX1 CREB1 CYBA RASSF3 AKIRIN2 RAB11A NDRG1 PPP4R3B PCBP1 AGA CCDC69 RIGI HRH2 RCBTB2 CLIC1 ARID1B ISG20 SOX4 PPP2CA TPM1 TYW3 TXNL4A CLEC4F TRIM58 ACTR2 MORF4L2 FBP1 BAG1 NDUFS6 YBX3 RAB1A SEPHS2 DNPEP CAMTA1 RNF13 RGS19 IBTK PPP6R3 RAB3D LAMP2 FCGR1A NKTR PICALM CCAR1 DAPK1 TKT ECH1 TAGAP UFM1 RAB5A ATM CITED2 MEFV TMA7 LPIN2 PF4 SRGN DEDD NOTCH2 ARID1A PIP4P2 WDR26 SCO2 CMIP PABPC4 CXCR4 NRGN HIPK2 CHD1 IFI44L IRAK3 OXA1L ISG15 GAPT IVNS1ABP HBP1 SYNGR2 APP SCAMP2 SPARC DDX3X LEPROT S100A8 UBE2N PPT1 CYRIA TMEM35B CDIPT HNRNPA0 SEC22B TMEM170B MLKL RASA4B UNC93B1 SMARCC1 ZRSR2 MAP3K1 RNF138 PPP1CC SSU72 GIMAP6 HAGH ITM2B ALDOA USP9X FOS CTSH ATP13A1 TUBB1 SURF1 CDC42SE2 DOCK11 COTL1 UBE3A PPP2R5C CTBP2 NFAM1 C9orf72 WAPL SUB1 CLCN3 RAD23B SEMA4D GADD45GIP1 BIN2 TRA2A LGALS3 STUB1 RPS3A FCGR3A PUM1 OGFR RNF145 TCIRG1 LSM6 GNAS NDUFC2-KCTD14 SNX6 RHBDF2 S100A4 RIN3 TMED2 RPL35A BOLA2-SMG1P6 CEP20 CD300H S100A9 DRAP1 SRGAP2 AP3S1 NAMPT CNN2 BAZ1A RAP2B LYZ DHRS7 PLSCR1 AMD1 PAPSS2 DIAPH1 CHMP1B RPL11 RASSF5 ALDH16A1 MACROH2A1 ACTN1 GNAI2 PNKP ARHGAP26 MARCHF7 HES4 ME2 HIGD1A GIMAP1 LSM14A PF4V1 TAF7 EEF1G BCKDHA SNX27 PLA2G7 QPCT RPS26 RBM39 FAM111A IER3 GAPDH MT-ND5 EIF4A2 MAPK1 TAGLN2 PPM1A STING1 HLA-E PAPOLA UBE2D1 WNK1 PTRH2 PIAS1 SELL BLTP3B CORO1C RNF144B LPAR6 SMAD2 MT-ATP8 FKBP8 MEF2C ZMAT2 LUC7L3 BAG5 GTF2H5 LPP FBXO11 MS4A6A MED30 NAP1L1 CTSL TM2D1 MARCHF1 UBE2B ABHD3 FGFR1OP2 RAC1 SLC38A2 BIRC6 LENG8 RPL36A PKN1 PRR5 TPGS1 SPOP CDKN1B S100A6 NIPBL SNCA JUNB RPL12 SPAG9 IFIH1 G3BP1 PLEKHF2 ID2 HSH2D H4C3 LPCAT1 YY1 GPBP1 DICER1 TOR1AIP1 RNF149 HEBP1 GCH1 PPDPF CHMP5 VCPIP1 THEMIS2 CDC42 MTDH SAMD9 RNASET2 TRIM69 EFHD2 CALM2 KAT8 DNAJB12 ABHD5 CELF1 HDAC9 STT3B TTC14 TLE5 RRP7A CARD19 KHDRBS1 CD300A EIF2AK2 PDXK RNF10 PELI1 HACD4 TMEM160 CDH23 SFPQ IRF8 SNX3 RDH11 MAPK14 RAB31 FPR1 SGK3 CHD9 DENND5A TFEB BCL2A1 FADS1 FCGR2A MT-CO3 TPST2 CEP170 CDV3 H2AC6 COQ2 POLR2E SOAT1 NHERF1 TRIM14 YPEL3 PARP14 SIDT2 PLAUR CDK5RAP3 PNPLA8 MYH9 MICU1 ETV6 DDT YWHAH MKLN1 H1-3 CTSA ZNF428 ZFAND5 ATP6V1C1 GNPDA1 WBP2 IFNGR1 MORC3 CAPZA1 ZNF652 OAS2 PHTF2 RRP12 UBR2 RPS21 FNDC3B MED13 TSPYL1 WASHC4 LILRA6 PRPF38B ERGIC1 EMILIN2 MTSS1 PLP2 TES TSEN34 ERP29 PHKB SRSF1 CD52 MT-ND3 SARAF SMARCA2 CRBN PSME3 RYBP PCBD1 CTBP1 ORAI2 CCNY ALAS1 HNRNPD LYPD2 TSPAN14 ODC1 SERINC1 SNRK FEZ2 USP33 CBX1 DUSP6 ANKHD1 RRAS MTARC1 PPP4R3A TIA1 SLC16A3 DDX50 ZDHHC7 EIF2AK1 PCNX4 API5 RAB4A TGFBR2 TLR1 MAP3K11 NHLRC3 PARP12 SMCHD1 JKAMP MAP7D1 SSH2 PRPF38A AFTPH ELF1 SLC39A4 KRAS USP7 NBPF26 DSTN VHL ADAR ABI3 ITPRIP USP15 TMEM183A ARF3 TSC22D3 HLA-DRB1 CCNH PDP1 MT-ND4L RHOB PPP6C TTC3 HSPH1 CAB39 ZNF292 TAOK1 CLU RNMT GK PIK3AP1 XBP1 PDK4 SHTN1 JUND MAP2K1 LMBRD1 LAGE3 CELF2 ZCCHC17 EIF3E GPN3 HSP90AA1 STX12 MPEG1 ATG5 LPGAT1 EXOSC5 LMAN1 DIAPH2 RAB5IF CD47 HLA-B CPD GPR137B CD68 ARPC3 DEGS1 DR1 EPS15 CCM2 SBNO1 NIBAN1 TNFSF13B CD86 UBE2G1 ASH1L WDR33 KLF3 PSIP1 PPBP CALM3 SETD2 RPS10 LRRK2 CMPK1 FGD4 CMTM7 FOLR3 CCR2 IRF2BP2 FAM177A1 LRP10 FAM91A1 GNG11 NCOA4 RPL6 VPS26B IRS2 RNF166 SH2B3 KLHL24 KLF2 MAP3K20 L1TD1 RAB10 CCPG1 MT1X DNAJC4 SUCLG2 GPAT3 HERC5 H2BC12 STOM ZNF580 SFT2D2 SH3BGRL3 NUP50 IDH1 YWHAZ PID1 ADA2 RASA4 MT-ND2 ABI1 APEX1 TBPL1 PSMD8 MLEC QKI LYL1 MT-CYB PLIN3 NDUFA5 SLC1A5 CTSZ HIPK1 CDA RNASE6 ACTR10 ATP1A1 IL10RA CASP8 PPP4R2 IRAG2 UBE2J1 ZFP36L1 GBP1 PCBP2 SNAP23 SLC71A2 C19orf38 RTF1 PDCD2 PNPLA2 RP2 CMTM3 EPB41L3 PDCD5 LILRA2 CNST MT-ND1 OSBPL8 MYG1 CYP1B1 FKBP1A RGS14 SAT1 RHOQ IER2 NRG1 IFITM2 CAPNS1 PPM1F STAT1 CYB561A3 TIMM10 UTRN PPP2R5E ARHGAP18 DHX36 CCNI HVCN1 CDK11A SNX2 NFATC2IP XPNPEP1 SAMD9L TMEM256 PNRC1 MAP3K2 HLA-DQB1 ZFP36L2 ARMCX3 ZNG1A TMED3 KYNU CCL5 CXCL16 MAPKAPK2 ANKRD10 UBE2E1 SELENOT GPX1 TXNIP CMTM6 STK4 CCR1 LGALS1 CLTB GSK3B CDS2 CPVL TLR2 CAPN1 MCMBP SLC40A1 MX2 SRPRA IER5 LAMP1 HNRNPL IGSF6 TASOR HMGN1 DAPP1 PAK1 RPS27 SNX29 CX3CR1 IST1 ARL5A PDCD4 TFEC SDCBP APPL1 ACER3 CPNE8 SCARB2 HLA-DRB5 BRI3 CYCS CEPT1 ZEB2 CACYBP ITFG1 MKNK2 LIMS1 COMMD6 KCNK6 AHCY PTP4A2 CD74 CST3 TGFB1 YBEY IRF7 RNPC3 DCK KDM1B TNFRSF1B TNNI2 ALDH2 PARP9 HNRNPU UHMK1 OGA TMC6 CHCHD10 MBNL2 ARHGAP4 RUFY1 MEGF9 IQGAP2 MARCKSL1 TAX1BP3 BAZ1B RPS4Y1 AKIRIN1 HCK RPS3 PHF20L1 ARL14EP SPI1 CDC42EP3 SNX10 MT-CO2 RIC1 COPG1 APOL6 KLF6 IL6ST KCTD12 PSMA4 PPP1CB ARF4 ZNF207 ANKRD44 SLC24A4 PTPN18 TBC1D8 RGS10 RPL31 MYDGF MAN1B1 MAN2A1 XAF1 CREBBP CCNG1 CD164 CD99 IFI6 BRWD1 FYN TNFSF13 GM2A KIAA0232 H2AZ2 TENT2 ADGRE5 KLF4 UBE2G2 MAT2A MRFAP1L1 VCL CGGBP1 CNIH1 OGFRL1 FAM50A GBP5 LILRB4 RIF1 DOCK5 NXF3 PAG1 MCUR1 TBC1D1 OGT CTNNB1 EPSTI1 SERPINA1 PIP4K2A F13A1 OTULINL EIF3L ANXA4 SRSF2 SULT1A1 STK24 IGF2R SUMO1 CIITA MRPS7 RHOF PLAAT3 H1-10 BAIAP2 BATF3 SLC25A1 DPYSL2 IFIT3 IL13RA1 SPEN CAPZA2 STX11 RAB32 HERC1 BICD2 HHEX ELAVL1 CCDC50 TTC7A NGDN PNP ICAM3 BCL10 SMIM19 XRN1 GOLGB1 RBBP6 CSTA C2CD5 BTG1 GSTM1 IFIT1 NDFIP1 SYNCRIP TMT1A RPS29 SLA DNAJC13 GSPT1 BAX MCL1 ARHGAP45 DHRS9 PRKCB IFI44 VMP1 EDEM3 SRSF6 AHCYL1 IFITM3 FXYD5 KAT6A ICAM2 PHF11 CISD3 IKBIP NET1 ASPSCR1 PRELID1 LGALS2 AGPAT3 TMSB4X STX16 SRSF4 MRPL23 LDHB DNAJB6 GLUD1 SERPINB9 PUM2 TNNT1 IFITM1 CREBRF NUCB1 ATP5F1E TPP1 BIRC2 TMEM123 BRD3 ITGB7 MCUB MOB1A GNA13 MMP24OS PPIB ATP6V1A ARPP19 CTDNEP1 PDCD10 RACK1 C1orf35 TRIR TRA2B EMC10 KRT10 ARHGAP27 NACA WTAP PPP1R21 TYMP MCTP1 ARAP2 RPL37 PPP3CA CD14 GBP4 MARCO SYMPK CAMK1 CISD2 MCRIP2 TPMT GNB1 VMO1 IKZF1 RNPEP NCF1 CD300E RARA RPS2 TAB2 UBQLN2

Column: mmc2.xlsx-NK_cells_Differ_Markers-GeneID
Caption: Table S2. Differential genes in pSS group vs HC group, related to Figures 2, 4, 5, and 6
Genes (980): RPS4Y1 TUBB MYL12A UCP2 TMA7 DDIT4 PIK3IP1 ALOX5AP SUPT5H CCM2 PTGES3 CDKN2D KIAA1143 ZFAND3 DIP2A FAM120B PLEKHF1 RPL12 MON2 TNIK UBE2J1 RAB11B RNF216 ETS1 ZNF683 KLF10 H2AZ2 PNPLA2 GAK KLRB1 SLA RALY TMEM43 LTB FKBP5 STIM1 SNX3 SLBP USP28 LENG8 NGRN LPCAT1 ACTG1 S100A6 COA5 LYST WIPI2 HIF1A ID2 PRKAA1 SNAPIN NFATC2 PARP14 CABIN1 PBRM1 IER2 ETHE1 CHST2 PIK3R5 PLAAT2 ZKSCAN1 ANAPC15 ARF6 AP3B1 APLP2 GAPVD1 TMEM273 CHD2 PARP9 PCSK7 GLUL SPG21 TERF2IP LGALS3 MAP4K5 PRMT2 RANBP2 RAB29 DPM3 PATL2 ITGAL CLIC3 USP9X GSTM2 CDC40 ARID1A IRF1 TIMM10 STARD7 CD74 ZNF644 PLAAT3 KCNA3 SSU72 PPP1R12A STAT1 SMCHD1 RASSF4 APOL6 POFUT4 RPL11 SH2D2A POLR2A STUB1 TCIRG1 CLEC2D WDR37 PPM1K ZC3HAV1 WDR33 RPIA MTCH1 MSN MADD FLNA RAB4A KMT2C RAP1GDS1 WASHC4 FCGR3A PRKX IGFBP7 SLC1A7 KLRC1 HNRNPH2 TOMM7 PRPF8 PLEKHB2 SNX20 UXT CEP78 MIF NUCLEOLIN YY1 RPL36A ZBTB1 GADD45GIP1 TXNIP DNAJA1 ATP5MJ RNF126 AKAP9 UTS2 YBEY MLEC CCL3 RPS26 SORL1 PDCD6IP JUNB S100A11 CD8A RANBP1 TCHP SF3B3 RETREG3 MYADM C16orf54 PDCD5 APPL1 MT2A SMG1 GBP5 ERAP1 RALBP1 EIF3E SACM1L EIF4A2 SF3B2 CAPZA1 HAX1 TVP23B FDPS PITPNC1 PNKP NAP1L1 OGFR RPL41 RNF130 DTHD1 RBM5 PTGDS SP140 CELF1 DDX54 TAP1 ARID4B UBA2 PDGFD HPCAL1 DNAJB6 RASGRP1 CD7 IKZF1 SYNE1 RMDN3 HLA-DQA1 CD6 H2AJ TMEM71 IQSEC1 CST3 SYK CHCHD10 RTKN2 SPN ADAR KLF6 CACUL1 COPB1 SYNGR1 IFI44L PARP8 ZBTB38 H2AC6 FYB1 MRPS9 RAB5IF RPL35A HNRNPD BPTF SLC25A1 SPOP SLA2 IRF7 EIF1AX IQGAP2 HGS ZNF24 GPR25 RAB5A EHMT1 PTPRA CBLB HLA-A NUP98 RPS13 TPP1 PRDM2 STK17A ERCC5 INPP5D MCM3 TNFAIP3 KANSL1 FPGS HNRNPUL1 SLC25A5 ITGB1BP1 HAGH KIAA0040 NBPF26 MCM3AP DUSP2 STARD3NL JUN PPP1CC RNF167 DHX36 PUM2 USP15 STK10 ADA2 PLP2 WAC PPP3CC DDX6 NDUFA11 FMNL1 OPTN SCML4 HNRNPM EIF4G1 KDM5A ANAPC5 CXCR4 USP3 IFI6 CD38 LY6E RBBP6 ZBTB16 RPL22 SMARCC1 USP33 MCUB PSMD3 TMEM123 BBLN DPP9 RPL34 STAT3 SERINC1 RPS29 DDB1 UBE2B RHOC CNST GPATCH8 RIF1 DCAF7 PRR5 VCPIP1 YPEL3 SLC4A7 KDM6A HNRNPU CTSW PPP6R3 SPTBN1 H4C3 TRA2A UHMK1 RNASET2 ITGA4 OAS1 HNRNPA2B1 EPB41 LPIN2 PPP1CB ODF2 HUWE1 TZMP1 XCL1 AFF4 SH3KBP1 OGT NDUFS8 CDK11A PCNX4 CD2 LPAR5 ENPP4 MINDY2 TSC22D3 PRKCH ARHGEF1 CD69 RBM33 FOSL2 NSD3 LAMP1 GRSF1 HOXB2 NUP58 NDUFB1 HNRNPA0 TMPO YBX1 CALCOCO1 ARHGEF6 PCBP2 NIPA2 GZMK HNRNPR PTPRC GSTP1 TAF10 SRRM2 ITGAX CDC25B ITFG1 RPL36 ZFAND5 PPP3CA MAN2B1 ELF1 ATP1A1 VASP AK3 BAG1 ODF2L ATP5ME PABPN1 LAIR2 RTF1 SYAP1 CCDC88C EIF4E PHACTR4 MTA2 POLR2B TGFBR3 ATG16L2 MKLN1 RPS10 ABHD17A PRRC2A NDUFB7 AKIRIN2 ZEB2 HDAC3 TBC1D22A KIR3DL1 PDCD4 LRBA STX7 CD3G COMMD6 EVI2A USP4 BRD4 HNRNPF C12orf57 MRTFA PLEKHA1 EMB NDUFA3 SMARCA2 CXCR1 CD99 CITED2 KLHDC2 DOCK11 DSTN MSMO1 CUL4A SCAF4 PAM PPP2CA HSP90AB1 PLOD1 C1orf35 GNB2 MIB2 CDK17 PPP4C NKTR DOCK10 FRYL EMP3 FCMR RNF44 CD55 TAGLN2 COX17 BAX CCDC69 ATF7IP ASCL2 PBXIP1 KLF2 RBL2 MYH9 TTC3 MGAT2 CEP350 KIR2DS4 SETD5 STX17 TAF3 OSBPL5 BTN3A1 IARS1 ANXA4 RPLP2 SRSF2 PTPN6 RTN4 KRT10 SAFB ABCF1 PTBP1 SLC16A3 LEPROT MX1 UBE2G1 RNF10 PHYKPL ARHGAP17 ISCA1 SYTL3 EP400 SARAF CCL5 MRPL10 TMC8 GSAP PSMD2 CEMIP2 TAPBP ARHGAP30 ZNF106 MYO1F CHD8 RNF149 ZFP36L2 HNRNPAB LASP1 PARK7 CAND1 AOAH CXXC1 HTATSF1 ECH1 SNRPD2 SLC38A1 S100A9 PIP4K2A LBH CERT1 TMEM109 SETD2 TBXAS1 TNIP1 SNX6 PRKCQ CRBN ITCH IGF2R TMEM140 ISG20L2 SEPHS2 FYN MYOM2 RAB5B ISG20 NDUFB11 ANKHD1 DCTN1 AFTPH MTG1 ATP5F1E ATP8A1 RPS2 CCNL1 GTF2I RNF11 XRN1 ABLIM1 RAC1 PDLIM1 NCBP3 TC2N RCBTB2 RESF1 TSC22D4 MYDGF RPL38 KRAS KLHDC4 LRP10 ZNF430 VHL GNAI3 S1PR5 TRIR STXBP2 GON4L CREBRF MRFAP1 OST4 IMPDH1 FOXP1 CORO1B SERPINB9 CMTM3 RIN3 HERC4 EPS15 APEX1 BAZ1B KIR2DL1 SET ITGAM FAM13B ACLY SENP6 EFHD2 HLA-DQB1 ERAP2 TRANK1 TASOR TAGAP XAF1 IL7R TERF1 HSF1 SF3A1 FUBP1 DDX3X ACTN4 ARID5B PHF20 FNBP1 CHST12 OAS2 DEDD2 SFSWAP AKAP13 GNLY MAF1 SFPQ XPO1 FLI1 SNRNP70 CD3E UBE4A TPM3 MYBL1 PAPOLA ABHD2 BRD2 NAA50 TMEM141 RPS21 XCL2 SMAP2 EPSTI1 ZBTB44 ELAVL1 GBP4 SPCS3 RAB18 TIPRL FBXW5 SF3B1 TSPYL1 SP110 RPL21 SLFN5 CLSTN3 KLF3 RIPOR2 ELOB ARL5A CEBPD FBXO3 TMX1 USP11 ACADVL TAF15 DUSP1 PPIB DCK AKR1C3 RNF19A GOLPH3 KAT6B DIAPH1 SELL GIGYF2 CHD9 MATK XPC SYNE2 NCR1 ITGB1 UNC13D TGFB1 IL27RA MAGT1 GZMB COX7C UBQLN2 C19orf25 SF3B5 EIF2AK2 PLSCR1 N4BP2L2 ANTKMT ZFX BAZ1A NFKBIB RBIS FIBP PHF20L1 LNPEP NSG1 PTGDR MPHOSPH8 THUMPD1 RASA3 COX7A2L ZBTB7A IKZF3 FLOT2 DDX24 SNX1 ZNF276 SRSF8 CLTC S100B MRPL20 ZC3H18 GIMAP1 SAMSN1 PLEKHG3 MTDH EMC10 UQCRB ILF3 PHF1 HNRNPL RPSA ASMTL SPOCK2 UBN1 LSP1 PPP2R1A ANKRD36 CHD6 BIN1 VPS26B PPP4R2 UAP1 ADAM8 P2RY8 TGFBR2 FERMT3 STK17B PTGER2 TARDBP GFOD1 GIT2 FAAP20 SMARCC2 PITHD1 PNRC1 TTC16 WASHC2C TMEM160 SEPTIN2 PTPA FKBP11 ROMO1 CLIP1 SLC25A45 SEC63 RBM17 RALGDS G3BP2 REL CDKN1B LAG3 AHNAK ARMC8 WAPL PET100 HERPUD2 MYCBP2 GLUD1 CCNT1 RNF213 AKNA CHD3 SAFB2 VIM KAT6A KLRC2 PRKAR1A HMGB1 RC3H1 HBP1 SH3BP2 HECTD1 SYNRG JAK3 TMEM204 S1PR4 SPEN RPL10 EFCAB14 RCSD1 TMEM216 WIPF1 FOXN3 MAP3K8 GIMAP6 CSRP1 IL10RA ITK ALKBH5 OGA ME2 HADHA B4GALT1 SLC38A10 EIF3A MAP4K1 CYBA ST6GAL1 MKRN1 CANX DCLRE1C RAP1GAP2 CXCR3 RPL39 LYN CAPN2 COPA ANXA11 SH2D1B PHF21A RSRP1 RPS27 GLRX ASH1L SNRK HIPK3 PIM1 TACC1 KMT2A ZRSR2 PPP2R5C TRIM4 SETX ZMYND11 HERC1 TYROBP PPP4R3A DGKD TMEM256 SESN1 RAP2B MCL1 RASA2 RILPL2 RASAL3 CD3D FLII SERPINB1 ATP2B1 PRKAR2A ADD1 UBE3A ATM TMEM165 HOOK3 ARHGAP45 ITGB7 WTAP GRB2 EML4 CSNK1D CCDC91 TPM4 ZBED11 PIK3R1 M6PR PLCG2 CHIC2 SRSF9 CD300A NCR3 LRRFIP1 SIDT1 ZNFX1 PDCD2 CCAR2 DGLUCY RPL37A SUN2 ARHGEF2 PTPN22 LCP2 NDUFA1 MGAT1 TNFSF10 ANAPC16 GLG1 GSK3B MARCHF7 S100A8 ACIN1 PPP6C GNPTAB ZBP1 FNTA KIR3DL2 GABARAPL2 SPG7 NFATC3 TRPC4AP GPRIN3 CCDC85B POLDIP3 PRRC2C PARP10 PRSS57 NOP53 MZT2A UBR2 GSPT1 RPS28 IFNGR1 EIF3G FUS TBX21 PYCARD PPP2R5E RNF115 PURA BAZ2A BIRC6 CREBBP ST3GAL1 QRICH1 CKAP5 FDX1 FGFBP2 TECR FNDC3B TNRC6B LYZ WDR82 SF3A2 TBCC ANXA6 BTG1 ARAP2 INPP4A GMIP LMBRD1 PNPLA8 CCSER2 EHD1 TRIM22 HLA-DRB5 NIBAN1 RPS15A HLA-DRB1 TRIM56 UFD1 CD44 PTGER4 DYNC1H1 MTSS1 VPS51 NFE2L2 TMUB1 HSPH1 PXN REST DCAF8 UTRN KHDRBS1 FKBP8 BLOC1S1 DDX60 SIPA1 ABCB1 RPL26 PUM1 RPL37 ARHGAP4 DEF6 BHLHE40 GPR174 DDX60L HOPX NUMA1 COTL1 GAPDH HSP90B1 EIF4EBP2 TPST2 PPP1R2 PSIP1 RPL18 SEPTIN11 TNFRSF1B KLRG1 ACTR2 USP48 CD151 ITSN2 NFAT5 GIMAP5 CNBP PTMS RPL31 TESC NR3C1 CLIC1 METTL9 TMX4 TBPL1 UBR1 IQGAP1

Column: mmc2.xlsx-NK_cells_Differ_Markers-GeneName
Caption: Table S2. Differential genes in pSS group vs HC group, related to Figures 2, 4, 5, and 6
Genes (991): ITGAM C12orf57 RPLP2 GBP4 SMCHD1 HLA-DRB5 SUPT5H RPS27 MRTFA ERAP1 TMC8 CREBBP DCLRE1C GPR25 ZNFX1 IMPDH1 DTHD1 ITGB1 FYB1 CDC40 STX7 MT-CO3 SPTBN1 ZC3HAV1 PRKAA1 TCIRG1 BAG1 FUBP1 ARID4B MCM3AP EHMT1 MT-ATP8 COPA ATF7IP TAF15 RAP1GDS1 EIF4E GNAI3 ANXA11 KAT6A STUB1 ANAPC5 KIR3DL1 MAP4K1 SLC25A45 RPL11 OGFR CD8A ARID5B PARP14 RPSA NUMA1 ADD1 DPP9 NFAT5 BRD2 MTG1 RIPOR2 USP28 ARF6 PRR5 PHF1 TMEM109 BAZ1A PNPLA2 YBEY CDK17 EPB41 ADAR CLEC2D LMBRD1 SH3KBP1 ENPP4 XAF1 DCAF8 CHST12 PUM1 HOOK3 RALGDS CD2 FPGS MYL12A PYCARD FKBP11 ERAP2 MT2A SORL1 USP11 ROMO1 MRFAP1 HNRNPA2B1 CHST2 PIM1 LPCAT1 GRSF1 ITGAL EIF3A MTDH RPIA MAP4K5 SMARCA2 IGFBP7 RASA2 UBA2 BTG1 RPS15A RBIS CDC25B HIPK3 SYTL3 PPP2R5C MX1 IKZF3 EMC10 IRF7 ETS1 CD7 MTCH1 HNRNPU PDLIM1 PHACTR4 PPP2R1A SMAP2 GIGYF2 EFCAB14 NKTR MAGT1 RASAL3 GLUD1 CCSER2 PRKAR2A XPC OPTN ZBP1 OGT RASA3 VCPIP1 UBE2G1 CCDC85B CD55 ME2 TIMM10 PTGDS TBPL1 PPIB SPEN DCTN1 PRPF8 PRKAR1A RBL2 ZBTB1 ANXA6 SYNGR1 JUN ACIN1 MGAT1 MIF RNF115 CEMIP2 OST4 RPL38 SPOP KRT10 NUP58 FDX1 GPR174 RNF126 FNBP1 MT-CYB KHDRBS1 ODF2L GSK3B DIAPH1 SPG7 KIR2DL1 TAF3 CDK11A GIT2 CBLB RTN4 TMPO REL GNLY LAG3 VIM CERT1 THUMPD1 LRBA ZFX HIF1A RNF167 CANX SUN2 TAGLN2 HERC4 PPP2CA SLC25A1 SCAF4 MT-CO1 CMTM3 GPATCH8 MON2 AFTPH RPL34 TC2N RAB4A NDUFB11 PPP4R3A FAAP20 XCL1 DDX6 SFPQ CCDC88C WDR37 PRKCH DGLUCY SIPA1 NGRN FCMR SLC4A7 CCL3 TNFRSF1B OSBPL5 RAB11B RNASET2 SPCS3 GMIP TPST2 ANTKMT IFNGR1 GLUL HNRNPH2 CLIC1 RESF1 TCHP MARCHF7 NDUFB1 RNF11 DIP2A STIM1 TRA2A MYCBP2 DUSP2 FCGR3A HDAC3 MYH9 N4BP2L2 CLIC3 EPSTI1 ITFG1 TPM3 ITCH CD3G CCM2 EVI2A MT-ND5 RCBTB2 KIAA1143 STAT3 FLNA PITHD1 HSP90B1 MZT2A RAP1GAP2 TNRC6B SLC25A5 NBPF26 SSU72 RPS13 CCNL1 LENG8 SMARCC2 GON4L CXCR4 ZBED11 RPL18 KLF3 TAP1 BHLHE40 FOXN3 YBX1 IFI6 SLFN5 ACADVL ACLY PLCG2 ASCL2 PRKCQ RAB5B FBXO3 RNF44 S100A11 S100A6 DDIT4 MYOM2 NCBP3 SPOCK2 CST3 KDM5A RPL22 TERF1 TSPYL1 PRRC2A GAK TZMP1 BBLN IQGAP1 RBM33 MKLN1 PTPA RPL41 CSRP1 PHYKPL MYBL1 APPL1 BLOC1S1 TIPRL TAPBP RPS10 CABIN1 ZBTB16 CHD3 TMUB1 GSAP DDX60L XRN1 MRPL10 MTSS1 DCK HNRNPR IL7R ELOB RIF1 LAIR2 HECTD1 ARHGEF6 RAB29 KLF6 ARHGEF1 RPL21 HNRNPAB ABLIM1 IQGAP2 PLAAT3 LRRFIP1 PDCD2 FLI1 GOLPH3 KLRB1 HSPH1 ANKRD36 AKNA TNIK SYNRG KIR3DL2 TBXAS1 MSN IER2 PCBP2 MT-CO2 TBCC TRANK1 ARAP2 TMEM256 RPS4Y1 MGAT2 TRIM56 KIAA0040 TGFBR3 B4GALT1 ZEB2 SYAP1 COA5 GIMAP6 NOP53 RAB18 HNRNPD PPP4R2 ASMTL SYK AOAH ZBTB7A EFHD2 RASSF4 PPP1CC RBM5 CD151 TTC16 RPS2 GIMAP5 TPP1 MYO1F TSC22D3 AK3 EIF2AK2 USP15 POLR2A H2AC6 RBBP6 UBE2B ABCF1 BRD4 SFSWAP CD3E PRDM2 HAX1 SRSF2 POLDIP3 UBN1 PRRC2B ISCA1 FDPS NDUFA3 COTL1 STARD7 EIF3E NFE2L2 PTPN22 COX17 DCAF7 NCR3 PRKX KLHDC4 CHD9 UTS2 OGA GSPT1 H2AZ2 CHIC2 KLF2 ARHGAP17 SERPINB9 RPS29 LSP1 ZRSR2 RANBP1 PTPN6 PPP3CC ITGA4 APEX1 PARK7 ILF3 TGFBR2 HOXB2 SYNE2 FBXW5 ATP1A1 CYBA PBRM1 ABCB1 RASGRP1 SMG1 H2AJ ETHE1 ZNF430 TAF10 XCL2 ABHD17A GPRIN3 GBP5 PPP4C IFI44L LYZ WDR33 USP33 MT-ND6 PRSS57 SF3A1 COMMD6 HSF1 GRB2 LNPEP USP4 DPM3 C16orf54 RPL35A FYN CCL5 CXCR3 ZNF24 HADHA NCR1 TTC3 POFUT4 SH2D2A RBM17 GNB2 HBP1 RPS28 CD6 HNRNPM FNDC3B ALKBH5 AHNAK CHD2 ASH1L ITSN2 VASP UBE3A DDX60 MADD MLEC TYROBP TRIM22 KDM6A EIF3G AFF4 RPL36 CCDC91 SF3A2 EHD1 S100A8 TARDBP USP3 UQCRB ZNF106 BPTF TAGAP MCM3 CDKN1B KLRG1 WASHC2C PRMT2 IL27RA CEP78 RC3H1 WTAP PPP2R5E PTPRA KMT2C S1PR4 CHD8 RALBP1 LTB WDR82 CD74 NR3C1 PARP9 CNBP PTGDR TMEM273 CALCOCO1 PHF20 TNFAIP3 MT-ATP6 LAMP1 ANXA4 COX7A2L ACTN4 GADD45GIP1 CDKN2D TNIP1 FMNL1 PLAAT2 SNX20 SF3B2 LY6E STAT1 GSTM2 TSC22D4 ADA2 TECR PLEKHG3 UXT LPAR5 ZBTB38 PAM EP400 NAA50 RNF130 KAT6B XPO1 CEP350 CLIP1 TOMM7 CACUL1 YPEL3 CLSTN3 SEPHS2 TPM4 SNX6 USP9X WAPL ZNF683 PARP8 GFOD1 CAND1 CELF1 BAZ1B DOCK10 HPCAL1 PLEKHB2 CXCR1 PDCD4 PDCD6IP SETD2 GAPVD1 DNAJA1 CD69 STK17B SERPINB1 ZNF644 EIF4A2 PITPNC1 SETX TBC1D22A ITGAX ARID1A UBR2 SNRK DEF6 PTPRC SF3B5 PSMD2 PPP1CB FERMT3 S100B TRIR UCP2 PTMS ODF2 DNAJB6 POLR2B VPS26B FOSL2 ST6GAL1 FLII AKAP9 AKIRIN2 CEBPD SMARCC1 SEPTIN2 NSD3 PHF20L1 HAGH MYADM UBQLN2 RPS21 PNKP HLA-DRB1 EIF4G1 SYNE1 RAB5IF HUWE1 SF3B3 ITGB1BP1 UBE4A TMEM160 STARD3NL HNRNPL RANBP2 ZFP36L2 GLRX MRPS9 RPL39 ZBTB44 PPP1R12A GIMAP1 STK17A KLRC2 MT-ND4L SNAPIN INPP4A ERCC5 CD3D WIPI2 IGF2R FAM13B NIPA2 AKR1C3 EML4 FIBP PCNX4 PURA SH2D1B KLF10 RNF10 PSMD3 SAFB2 EIF4EBP2 SLC38A1 SF3B1 CSNK1D PIK3R5 TRIM4 RPL36A PET100 ATP5MJ IARS1 INPP5D SACM1L SH3BP2 EIF1AX CAPZA1 S100A9 CREBRF PTBP1 OAS1 ST3GAL1 CHCHD10 USP48 LRP10 TASOR CXXC1 RMDN3 GNPTAB NUCLEOLIN PNRC1 SLA2 ATP5ME PATL2 CCNT1 SP140 SNRPD2 DUSP1 SEPTIN11 FUS COPB1 ZNF276 SCML4 PPM1K TRPC4AP GLG1 CCAR2 RNF149 SARAF PNPLA8 PABPN1 ATP2B1 ZKSCAN1 PIP4K2A VHL RPL31 KLHDC2 WIPF1 KRAS HERPUD2 MPHOSPH8 HNRNPF DEDD2 RSRP1 ELAVL1 SAFB UFD1 KIR2DS4 RCSD1 AP3B1 CORO1B PRRC2C PIK3R1 RIN3 BTN3A1 FKBP5 RNF216 MAP3K8 PPP6R3 DHX36 MSMO1 ARHGAP4 PPP6C H4C3 ANAPC15 ARMC8 NFATC3 MIB2 NDUFS8 TERF2IP SELL ZMYND11 WAC CTSW HERC1 MCUB LEPROT TMEM165 SPG21 BAX ATG16L2 RILPL2 DGKD TNFSF10 CITED2 DYNC1H1 ZFAND5 SEC63 TMX4 CAPN2 SNX3 PAPOLA NUP98 NIBAN1 MCL1 IL10RA NDUFB7 GZMB CD300A PDCD5 G3BP2 ARHGAP30 TXNIP GABARAPL2 TMEM123 RPL26 SERINC1 DDX24 REST EPS15 HMGB1 SP110 BAZ2A C19orf25 TMEM141 MATK RAB5A STX17 APLP2 JAK3 PLEKHF1 NFKBIB HGS CKAP5 UBE2J1 MKRN1 PTGER2 RPL37 CLTC RNF213 KLRC1 HOPX PARP10 RTKN2 IRF1 ARHGEF2 RNF19A FRYL ARL5A PLOD1 LGALS3 C1orf35 TMEM140 MAF1 RTF1 LPIN2 LBH HLA-DQB1 PIK3IP1 PDGFD IKZF1 SESN1 GSTP1 FKBP8 HNRNPUL1 CHD6 HSP90AB1 PTGER4 STXBP2 RETREG3 ALOX5AP CNST ITK METTL9 TGFB1 TMX1 CCDC69 COX7C CD99 SLC1A7 FAM120B NDUFA11 ADAM8 SETD5 UNC13D PUM2 RPS26 RPL10 TACC1 FLOT2 KCNA3 ATM ORAI1 PXN P2RY8 SLBP ZC3H18 RHOC RPL12 HNRNPA0 ATP5F1E TMEM216 UAP1 GAPDH LASP1 RPL37A CUL4A AKAP13 TBX21 APOL6 MTA2 KMT2A SLC38A10 NSG1 SLC16A3 TMEM204 ATP8A1 EMP3 PHF21A DSTN ECH1 UTRN LCP2 PPP1R2 MAN2B1 ACTR2 OAS2 GTF2I ABHD2 BIN1 ELF1 ISG20 MRPL20 PLEKHA1 TMEM43 SIDT1 M6PR TUBB STK10 SRSF9 TESC ACTG1 MINDY2 RAP2B VPS51 SAMSN1 LYST DDB1 BIRC6 KANSL1 ZFAND3 ITGB7 PTGES3 JUNB ANKHD1 TMEM71 UBR1 YY1 SENP6 PLSCR1 HLA-DQA1 SET CD38 DDX3X HTATSF1 GZMK LYN SNX1 SRSF8 EMB HLA-A PSIP1 ARHGAP45 QRICH1 RALY SRRM2 ID2 DOCK11 TMA7 MYDGF IQSEC1 PLP2 CRBN NDUFA1 DDX54 RAC1 ISG20L2 FNTA FGFBP2 WASHC4 SPN NAP1L1 PBXIP1 PCSK7 TVP23B ANAPC16 FOXP1 PPP3CA S1PR5 UHMK1 NFATC2 CD44 SLA SNRNP70
